Paper: PMC11831461
Source: Rummagene, which extracts columns of genes from supplementary tables. Genes are given as human symbols even where the study used another organism, and not in the table's order.

Column: ADVS-12-2413451-s001.docx-0-Gene
Genes (193): ABHD12, ACSF2, AIFM1, ALDH6A1, ALG1, ALG11, APMAP, ARHGAP1, ARMCX3, ATAD1, ATL3, ATP1B1, ATP1B3, AUP1, BCL2L13, BCS1L, BPNT2, BRI3BP, BSG, BST2, C6orf89, CAMK2D, CANX, CAV1, CCDC47, CCDC51, CD81, CD9, CKAP4, CLCC1, CLDN1, COA1, COX4I1, CPOX, CS, CXADR, CYB5A, CYB5R3, CYC1, CYP20A1, CYP51A1, DDOST, DHCR24, DHCR7, DHODH, DNAJB12, DNAJC11, DSC1, DSC3, DSG1, DSG2, EFNB1, EIF3E, EMC3, EMC7, EMD, ENPP4, ERGIC2, ERGIC3, ESYT1, FAF2, FAR1, FIS1, FKBP11, FKBP8, G3BP1, GDAP1, GFPT2, GNAS, GPI, GSK3B, HACD3, HACL2, HMOX2, HSD17B12, IKBIP, JAM3, KTN1, LAMP1, LAMP2, LEMD2, LETM1, LMAN1, LNPK, LPCAT1, LRRC59, M6PR, MACF1, MAN1A1, MAVS, METTL2B, MPHOSPH10, MPZL1, MRS2, MT-CO2, MTCH2, MTDH, MTX1, NCEH1, NCLN, NDRG1, NDUFA13, NDUFA9, NDUFB11, NDUFS2, NIF3L1, NSDHL, NUDC, NUP205, PACC1, PANX1, PARVB, PDIA6, PERP, PEX14, PEX3, PGRMC1, PGRMC2, PIGK, PLP2, POMK, PPFIA1, PREB, PROCR, PRRC1, PSMD2, PTPN1, PTRH2, PXMP2, REEP5, REEP6, RMDN3, RPN1, RPN2, RPS10, RRM2B, RTN3, RTN4, SACM1L, SCCPDH, SEC11A, SEC22B, SEC63, SFXN1, SGPL1, SLC16A3, SLC25A11, SLC25A4, SLC25A5, SLC25A6, SLC7A5, SNRNP40, SPTLC1, SPTLC2, SRPRB, SSR1, SSR4, STOM, STX18, STX5, STX7, SYPL1, TFG, TFRC, TIMM17A, TIMM23B, TIMM50, TMED10, TMED7, TMED9, TMEM109, TMEM126A, TMEM179B, TMEM201, TMEM43, TMEM65, TMEM70, TMPO, TMX1, TMX3, TMX4, TOMM22, TOMM70, TRABD, TREM2, TSLIG3B, TSPAN3, TTN, TTYH3, UBA1, VAPB, VRK1, ZMPSTE24
